Paper: PMC6282796
Gene lists read by software from the paper's tables and supplementary files (Rummagene). Names were converted to human gene symbols, whatever the organism studied; row order is not kept.

Column: CGE-94-569-s002.docx-0-Gene
Caption: Table S1. Genes associated with age‐related macular degeneration‐mimicking diseases  Click here for additional data file
Genes (17): RP1L1, ABCA4, ELOVL4, TIMP3, DRAM2, IMPG1, PROM1, FSCN2, PRPH2, MFSD8, OTX2, ABCC6, GUCA1B, BEST1, CTNNA1, PRDM13, EFEMP1

Column: CGE-94-569-s003.xlsx-VUS-Gene_name
Caption: Table S2. Variants of unknown clinical significance or conflicting interpretations of pathogenicity  Click here for additional data file
Genes (14): BEST1, ABCC6, MFSD8, MFRP, RP1L1, IMPG1, ABCA4, FSCN2, EFEMP1, OTX2, CTNNA1, PROM1, PRDM13, ELOVL4
